Paper: PMC9308779
Source: Rummagene, which extracts columns of genes from supplementary tables. Genes are given as human symbols even where the study used another organism, and not in the table's order.

Column: 41467_2022_31878_MOESM5_ESM.txt--SYMBOL
Caption: on mosaic mutations in non-coding genomic elements (Supp. Fig. 6a and Supp. Data file **3**)  Supplementary Dataset 3
Genes (37): RUFY3 E2F5 SERPINA12 DHX58 VSTM4 ARL6 NAP1L1 TJP3 NSUN3 FAM228A MED19 EPB41L1 CALD1 CNTF CCDC163 TET2 SLC5A1 GPX3 FARP2 ADARB2 IFT80 MELTF ATP1B2 MAGEA4 PLEKHO2 C4orf46 PTP4A1 ATXN2 IL33 PKN2 PRXL2C CA10 PYM1 PSMA5 MMACHC TTC39C CAV2

Column: 41467_2022_31878_MOESM6_ESM.txt--Closest_Gene; 41467_2022_31878_MOESM6_ESM.txt--driver_targeted
Caption: of mutations of different non-coding genomic elements. This is demonstrated with the results of OncodriveFML**4**  Supplementary Dataset 4
Genes (17): GNAS RET NOTCH1 ARID2 AFF3 CUX1 KDSR DNMT3A DNM2 PPM1D JAK2 MYD88 PHIP TET2 PABPC1 MYO5A TMEM127

Column: 41467_2022_31878_MOESM6_ESM.txt--TFBS
Caption: of mutations of different non-coding genomic elements. This is demonstrated with the results of OncodriveFML**4**  Supplementary Dataset 4
Genes (56): IKZF1 NFKB2 ZNF76 VDR PBX3 FLI1 SMAD2 NR1I3 KLF5 CTCF IRF3 VEZF1 NFKB1 MITF RORA ATF3 TAL1 NFYB FOXO1 MBD2 SP3 SP4 SNAI1 E2F3 LYL1 TBX3 ZIM3 RXRA THAP1 USF2 SMAD4 RFX1 E2F5 PATZ1 NR1H3 SP2 CLOCK PPARA HSF1 NFYC RXRB SALL4 E2F4 KLF6 NR1D1 NFIC KLF9 IRF7 E2F1 ZFX WT1 NFYA HIC1 RARA ESR1 KLF8

Column: 41467_2022_31878_MOESM4_ESM.txt--Gene
Caption: three cohorts (64 genes) integrate the CH drivers compendium presented in Supplementary Data file **2**  Supplementary Dataset 2
Genes (64): SDHAF2 ZRSR2 TP53 IDH1 CALR GNAS STAT3 ASXL1 U2AF1 MDM4 GNB1 NOTCH1 CUX1 MYCN PPM1D KMT2C PTPRD AFF3 ABL2 KRAS PPFIBP1 ERCC2 CTCF KDM5C CBL SF3B1 LZTR1 IDH2 CHEK2 PTPN11 BAX STAT5B KDM6A RUNX1 MPL RET DNM2 NF1 ATE1 MYD88 DNMT3B SRSF2 JAK2 TET2 NRAS EZH2 STAG2 TFRC FOXP1 CDKN1B MGA ATM RAD21 PABPC1 APC TP63 SH2B3 SMC1A DNMT3A ERF SUZ12 KMT2D MYO5A ARID2
